Paper: PMC10068446
Gene lists read by software from the paper's tables and supplementary files (Rummagene). Names were converted to human gene symbols, whatever the organism studied; row order is not kept.

Column: epi-22-0405_table_s8_suppst8.xlsx-Table_S8-Unnamed_3; epi-22-0405_table_s11_suppst11.xlsx-Table_S11-Unnamed_3
Caption: Shared hypermethylated loci (P < 0.01) in solid breast tissue and breast milk with parity  Click here for additional data file
Genes (310): AIPL1 DEFB135 STK10 HLA-DMB CARD11 BAIAP2L2 INHBB PRKCZ FUS KIAA0513 EPHX4 AAMP GRID1 PLIN5 IL9 ERICH5 LTB FNDC1 CD40 SPINK5 LZTS1 TTC29 EGFLAM HTRA1 CXCR4 REG1A ASIC1 SLC38A8 RAPGEF5 GPX7 CDK11B AIM2 SRCIN1 P2RY12 RASGRF1 MPPED1 SCARA5 NKAIN2 IKZF1 CACNA1I TMEM181 MEX3A MEOX2 SYT7 METAP2 SRRM3 EDNRB CACNG5 CHI3L1 PLD5 ING5 NCOA2 GLIS2 KRTAP1-3 SIGLECL1 PEBP4 FAM124B RAB34 SATB2 PLCG1 NOL10 SNX21 NOL6 NSG1 MCF2L CACNA1C SLC44A5 NBEA ABCA3 SGPP2 PCCA DRC11 SLC6A15 IL17RA RBCK1 LMTK1 PFKP PTGES2 SND1 KCND3 ESM1 TRAPPC9 PCBP3 BCAS3 TCERG1L PRAME MAD1L1 CDC42EP4 SLC16A3 JAK1 WIPF1 ADAMTSL5 CACNB2 CNNM1 SDK1 KCNMB3 CNTN2 CSMD1 KCNMA1 ELMOD1 LMO4 ZFP36L2 P2RX2 VSIR CAMK2A CAPN12 RADIL TYMP ABR TNNI2 CLEC4E COXFA4L2 AMDHD1 PHRF1 PPP1R9B GNG13 PSMA7 AFF3 SNX25 DYSF HRK CEP104 FLYWCH1 GPR139 SLITRK5 ZMIZ1 SYT3 CHST11 MEF2C HPGD TMCC3 SLC4A11 CRB2 ACOT7 HACE1 GRK7 WT1 ZNF217 DPP8 SEMA4D FUT5 PTPRG SMC4 KIAA1217 BHLHE40 WRAP73 GAS2L1 MYT1L SMAD3 NOXO1 SLC6A9 PRDM16 CADM3 CCDC60 TOLLIP BAHCC1 WNT10A INPP5A CUX1 CDA ABL1 SLC12A5 TENM2 TOR2A KCNJ6 TRPM2 NPHP4 CD53 TNIK CHST3 ARSG ADGRA1 NOL3 PDE7B MINDY4 RXRB RBFOX3 SIRPD LYPLAL1 AIFM2 MPP2 RUFY1 EVC2 SERGEF SLC18A2 BBS7 TSPAN4 NSD1 DRC9 ODF4 CAMTA1 ALDH8A1 PRKCG NBEAL2 KDM2B TRPV3 TBC1D17 SFRP1 VWC2L TMEM132D EPAS1 ZDHHC22 ACSS2 KMT2E ERMN WWC2 ITPA SORCS2 WDR20 TXNRD2 PLAT COBL S100G PAX6 PLA2G4D ARHGAP26 ZNF576 MCAT ANKLE2 OR51M1 PDE6H SHANK1 ATP2B4 TNIP1 CDC42BPB CDH13 HECW1 POU6F2 CORO6 SECTM1 ZFR DTYMK DOK3 STIM1 CACNA2D1 NOD2 PGLYRP1 SCNN1G ENTREP2 PNPLA2 KHDRBS2 SLC7A5 ERG DNMT3A FASTKD4 MIGA1 QTGAL PTDSS2 COL2A1 ARHGAP29 LTO1 MDFI CYP1B1 PLXNB1 MACROD1 ATOH8 IGF1 SLC26A4 CDH23 TRAPPC8 PLXNA4 DLX5 CTSZ WDR45B TNF SUFU PDE4A EPOP SFSWAP NFIX PRKAG2 UBE2I TENM1 FBLN1 ULK1 HDAC4 MGRN1 DPF3 ENTPD8 CUX2 WWOX SOX8 SEC14L3 LIG3 CCBE1 RPP21 FGF19 PALLD SH2D3C LRIF1 BMPER CLRN1 PDE6B AMPD2 CAPN15 KCNN4 GLIS1 CCDC184 CNTNAP4 PDE4B ELFN1 PROX1 CDH4 MAST4 DOCK9 NTM RNF144A PTK7 OR9Q1 ATP4B

Column: epi-22-0405_table_s2_suppst2.xlsx-Table_S2-Unnamed_3
Caption: Shared hypomethylated loci (P < 0.01) in solid breast tissue and breast milk with increasing reproductive age  Click here for additional data file
Genes (23): ABI3BP SLC22A23 ATP6V0A1 EPN1 BRSK2 RAP1GAP2 MCF2L2 SERPINA5 ETV6 RNF150 USP36 PDZRN4 SYNE3 MYO7B COL5A2 ITM2B BPIFB4 FASN TBX3 TG LSS DZIP1L RASA3

Column: epi-22-0405_table_s4_suppst4.xlsx-Table_S4-Unnamed_3
Caption: Shared hypomethylated loci (P < 0.01) in solid breast tissue and breast milk with family history of disease  Click here for additional data file
Genes (7): ACOT6 ARHGAP27 BRCA2 TMEM68 ZBTB46 SS18 TULP2

Column: epi-22-0405_table_s1_suppst1.xlsx-Table_S1-Unnamed_3
Caption: Shared hypermethylated loci (P < 0.01) in solid breast tissue and breast milk with increasing reproductive age  Click here for additional data file
Genes (27): HHAT EVX1 NPDC1 PTGER3 RASA3 TENT5B TBCD JSRP1 MOGAT1 FUT2 OPCML IRS2 CDO1 UNK ALX3 SIX6 HBQ1 CNIH3 MTCL3 EPHX3 PRDM14 KLHL35 NR2E1 SMC4 GRM2 VAX1 SOX18

Column: epi-22-0405_table_s6_suppst6.xlsx-Table_S6-Unnamed_3
Caption: Shared hypermethylated loci (P < 0.01) in solid breast tissue and breast milk with increasing BMI  Click here for additional data file
Genes (11): PITX2 DPYSL4 AGMAT BBX ZMIZ1 RNASE12 VWC2 PHLPP1 DPP6 PLCXD3 CCL1

Column: epi-22-0405_table_s7_suppst7.xlsx-Table_S7-Unnamed_3
Caption: Shared hypomethylated loci (P < 0.01) in solid breast tissue and breast milk with increasing BMI  Click here for additional data file
Genes (8): TMEM231 DNER NFATC1 SH2B2 ASAP1 KCNH8 ATXN10 PFDN2

Column: epi-22-0405_table_s10_suppst10.xlsx-Table_S10-Unnamed_3
Caption: Shared hypermethylated loci (P < 0.01) in solid breast tissue and breast milk with increasing age  Click here for additional data file
Genes (461): CD5 CCDC150 APOB ECSIT PHIP MAST4 EN2 EXD3 SOHLH1 MEF2D C1orf159 FOXG1 ACY3 SLC24A4 EMX2 DIO3 CLSTN2 TPBG ARL11 TAFA4 PLA2R1 DMKN ERH LHX1 HEATR3 PLA2G4F SLITRK5 LHX9 DGKZ RP1L1 CLIP2 ZNF440 RHPN2 IGF2BP3 MGRN1 SLAMF7 CDC50B SLC6A4 UBE2Z KCNC4 SLC50A1 CDH13 LY6D VWA7 HHIPL2 UNK SEC14L4 PCOLCE2 NTRK1 SIX6 PYY ARPC2 GPR37 ARRB1 OAS2 FBLIM1 KCNN3 GAREM1 TMEM128 NEDD1 ARHGDIA ASB6 STK11IP HOXC4 BTBD16 NTN1 MUCL3 TNXB SNAPC1 FBXO41 B3GALT4 SERGEF CYP4F11 NPAS4 MMEL1 PIK3R5 CDH4 DIPK2A UCN EHHADH H6PD IGF2R DDIT4 BHLHA15 CFAP300 RBFOX3 TPPP PODN NGEF SHOX2 RAB17 RPS3A FOXI3 TAL1 BRD2 STAT5A BBS2 ERICH6B RALBP1 TNFRSF4 CPEB4 EDNRB PSORS1C1 LPIN3 DDX21 TJP2 PRSS33 KCNK10 TUBG2 LRRC66 BIRC6 CYP2A6 TPD52L3 ZP2 ZC3H3 KCTD5 SP6 C6orf89 LARP1 CTNND2 FSCN2 CNIH3 FBXL22 PLGRKT TGFBRAP1 TMEM86A KRT19 EVC2 RASGEF1A DNAH12 TBX5 SST PARD3 MTIF2 VWA5B2 LRP8 PRDM14 PTX4 GRPEL2 KL EGLN2 PLEKHG1 KCNT1 ZNF710 MLLT6 ASIC4 BTBD17 MAD1L1 MYH6 SRGAP3 CACNA1G TLCD1 PLCL2 ALX3 CLEC3B ATG4C GNG8 TRIM65 SH3BP5L PRPH NXNL1 FOXI2 ZMYND8 PEX14 ABCB9 ZC3H14 ZYG11A GMPPA FOXD2 COL2A1 PRKCA HOXC13 CKB WDR33 MRPL48 PCBP3 TIRAP GATA2 SCLT1 RUNX1T1 LHX2 SYT9 OR51L1 STMN1 GNG12 EMX1 SMC4 ERRFI1 PATZ1 SYT17 MAPKBP1 ANXA2R NCOR2 TRIM15 NALCN HHIPL1 DCUN1D4 TFAP2A ANO3 TIE1 LIMK1 ZNF775 DOC2A C16orf78 FBXO27 LPXN RYR1 RIN1 AP5B1 ELP6 ATOH8 PYROXD2 SPEG GDF6 HLA-DRA DNAJC6 EIF5B TTC23L NME9 SEPTIN9 RNF220 LSP1 NAGS SLC12A8 ANGPTL6 CRTAC1 KANK3 BCAS3 ADAMTS13 SPRYD4 CARD14 NBR1 DDR2 SPNS1 BSCL2 RCVRN FOXH1 KDM4B TAFA3 ESPN TREH SDK2 HIC1 B4GAT1 ACTN1 H1-0 HNF4A FABP7 NUPR2 ANTXR1 OBSCN HAND1 STK24 BMP4 EIF2B3 GRM2 MBTPS1 GAD1 SHANK2 LMTK1 ICMT LMO3 TUBB1 ZNF687 NEDD4 FAM222B ANAPC2 PIP5K1B SCTR SLC16A3 HJV CCDC9 CRYGN TRIM7 FARP1 PCDH1 SOX18 SACK1A VCAN DAND5 RPS6 PPP1R16B DLEC1 SPRED3 GCNT2 FOXL2 ZNF577 CHST10 CDIP1 CDK11B NHSL3 SREBF1 NKX6-1 POLE3 PIGU FHL2 AHDC1 IGSF3 PROB1 CCNA1 ZFAND4 BICDL2 LLGL1 MAPK8IP2 FITM1 CARMIL1 ZNF563 HES2 WNT9A MKX PAX6 MS4A6A NPDC1 SCARF2 SAC3D1 USP19 QTRT1 WDR46 TBR1 NHLH2 COL9A1 GET4 HHEX CACNA1H SDK1 EDNRA CLPP NRXN3 SCAP GRIN2C SMAGP INPP5D ATP9B TRIL EXOC4 MROH5 SFRP2 DNMT3A IDUA FNDC1 BTN1A1 CACNG8 SETD1B GABRD DBX2 STK33 HOXC10 GAL3ST1 CCDC3 PAX3 PRKRA HOXB7 LHPP RNF144A LIMA1 RTBDN RGS6 MAN1C1 SP8 LYRM9 EVX2 MYL2 IHH RSL1D1 HDAC10 RAB43 RBCK1 MRPS18B KCNA7 UNKL NKX2-5 DIP2C MYBPC2 LRP5 MTERF1 RCCD1 TFAP2E RANGAP1 XYLT1 TAS1R1 TES DOK7 LYRM4 GINS4 IZUMO2 TREX1 GDF7 SARS2 PAK6 MTCL3 TCP11 ADAMTS9 AMER2 SLC15A1 VARS1 CYP26C1 RBMS1 F2RL3 FOXRED2 CDH23 ROBO2 ESYT3 DEGS1 SLC26A4 PPP1R13L PDXK C1D BHLHA9 CREB5 KCP TMEM121 NLRP6 HLA-DMA FOXL2NB HECA RETREG1 ACSL5 GRK2 CPEB1 LRP6 MANEAL MAML2 LGALS3BP FBXO10 SYN2 SAA2 SH3BGRL3 PCOLCE REEP3 NLGN1 OVCA2 RPLP1 PCDH9 NPY2R HOXA4 CMTM7 SHANK3 U2AF2 MNX1 LPP CDX2 RALGAPB SYNE3 GNPTAB LRRC45 VEPH1 FAM78B SLC6A17 SOST KIF26A SLC7A10 EBF1 BRME1 JMJD8 EBF3 ZNF783 PGAM2 ANK1 NPHS2 SNX33 FOXF2
